Source: Rummagene, which extracts columns of genes from supplementary tables. Genes are given as human symbols even where the study used another organism, and not in the table's order.

Genes (40): ADIPOR1, ANPEP, ASCC2, ATP6V0C, BLVRB, C5AR1, CARM1, CCNJL, CTNNAL1, DMTN, FURIN, GATA1, GLRX5, GMPR, GSPT1, GUK1, HAGH, HAL, IGF2BP2, IGF2R, IL1R2, MGAM, MPP1, PBX1, PIM1, PINK1, PLEK2, PPM1A, PPP2R5B, R3HDM4, RAD23A, RANBP10, RNF24, SELENBP1, SLC25A37, TMEM63B, TMOD1, TSPAN5, UBXN6, YPEL3
Column: SIM-44-0-s001.pdf-186-Symbol

Genes (34): ADIPOR1, ALAS2, ASCC2, ATP6V0C, BLVRB, C5AR1, CCNJL, CD3D, DMTN, DYSF, GATA1, GLRX5, GMPR, GUK1, HAGH, HAL, IGF2BP2, IGF2R, IL1R1, MGAM, MPP1, PIM1, R3HDM4, RAD23A, RANBP10, RNF24, RSL24D1, SLC25A37, SLC4A1, TMEM63B, UBB, UBXN6, YBX3, YPEL3
Column: SIM-44-0-s001.pdf-187-Symbol

Paper: PMC12023842
